Paper: PMC6956282
Gene lists read by software from the paper's tables and supplementary files (Rummagene). Names were converted to human gene symbols, whatever the organism studied; row order is not kept.

Column: jcdd-06-00034.nxml--Channels
Caption: cardiac fibroblasts, and their potential roles in cardiac fibrosis and fibrosis-associated heart diseases [37,39,70,164,165] (**Table 2**)  Potential role of Ca2+-permeable TRP channels in cardiac fibroblasts and fibrosis-associated heart diseasesTRPC3TRPC6TRPV1TRPV2TRPV3TRPV4TRPM2TRPM7TRPA1
Genes (9): TRPA1, TRPC3, TRPC6, TRPM2, TRPM7, TRPV1, TRPV2, TRPV3, TRPV4
